Gene lists read by software from the paper's tables and supplementary files (Rummagene). Names were converted to human gene symbols, whatever the organism studied; row order is not kept.

Genes (8): DSC2, DSG2, DSP, HACD1, PKP2, RPSA, RYR2, TGFB3
Column: BCRI2012-796926.nxml--Gene
Caption: been discovered, indicating that ARVD is a disease of the desmosome [55, 57, 104–107] (**Table 4**)  Genes associated with ARVDTGFB3RYR2Not knownLAMR1PTPLADES; ZASPDSPPKP2DSG2DSC2

Paper: PMC3423823
